Paper: PMC8529058
Gene lists read by software from the paper's tables and supplementary files (Rummagene). Names were converted to human gene symbols, whatever the organism studied; row order is not kept.

Column: Table_2.docx-0-Gene_Symbol
Caption: Click here for additional data file
Genes (8): BEGAIN, CD4, FLT4, FOCAD, MEF2D, PPM1M, SDF4, VAV2

Column: Table_4.docx-0-Unnamed_0
Caption: Click here for additional data file
Genes (366): AAK1, ABI2, ACVR2A, ADD3, AEBP2, AFF1, AFF3, AFF4, AGFG1, ANK2, ANKRD50, ANO6, APBB2, ARHGAP24, ARID5B, ARL5A, ASXL3, ATAD2B, ATF7IP, ATP2A2, ATXN1, B3GNT2, B3GNT5, BACH2, BAP1, BAZ2B, BBX, BEND4, BICC1, BNC2, BRMS1L, BRWD1, C6orf120, CACNA2D1, CADM1, CALU, CAMSAP2, CAND1, CASD1, CASTOR2, CBL, CBX1, CBX5, CCDC85C, CCNJ, CCNT2, CDC27, CDC42BPB, CDC42EP3, CDH11, CDH7, CDK13, CDK17, CDK19, CELF1, CERS6, CFAP97, CFL2, CGGBP1, CHD2, CHD9, CHRDL1, CLASP2, CLIP2, CLOCK, CNP, CORO1C, CREB1, CREBRF, CRMP1, CSNK1A1, CSNK1G3, CSNK2A1, CTBP2, CTNND2, DCDC2, DCUN1D3, DDX5, DLC1, DMXL1, DNAAF9, DOCK4, DR1, DUSP1, DUSP7, DYRK2, DZIP1, E2F3, EGLN1, EIF4E, ELAVL2, ELAVL4, ELF2, ELK3, ELL2, ELMOD2, ERBB4, ERG, ERRFI1, ESRRG, ETF1, ETNK1, FAM168A, FAM168B, FAM8A1, FBXO22, FBXW2, FLI1, FNBP1L, FNDC3B, FOXF1, FOXP1, FRMD4A, FRMD6, FSD1L, GAB1, GAD2, GATA3, GDF6, GIGYF1, GJC1, GLCCI1, GMFB, GNA13, GOLM2, GPAT4, GPC6, GPR63, GREB1L, GXYLT1, HCN1, HDAC4, HIC2, HIPK1, HIPK2, HIPK3, HLF, HMGB1, HNRNPK, HNRNPR, HS2ST1, HS3ST1, HSPA13, IDS, IL6ST, INHBA, IQCJ-SCHIP1, IRF2BPL, ITSN1, JADE3, KATNAL1, KCNB1, KCND3, KIF26B, KLF12, KLF3, KLF6, KMT2A, KMT2C, LAMC1, LCOR, LPAR1, LPIN2, LRATD2, LRP1, LRP1B, LRP4, LRRC8A, LSAMP, LUC7L3, LYPD6, LYSMD3, MAGI2, MAP4K4, MARCHF6, MARCKS, MATR3, MBD5, MBNL1, MBNL3, MBOAT2, MED1, MED13L, MGA, MIB1, MIER3, MINDY2, MMD, MMP16, MOSMO, MPRIP, MSL2, MTCL3, MTF2, MXI1, MYO9A, NACC2, NCAM1, NCOA2, NCOA3, NDNF, NEK6, NFASC, NFIA, NFIB, NIPBL, NKAP, NKD1, NPC1, NPTX1, NR2C2, NR3C1, NR6A1, NRCAM, NRP2, NUFIP2, NUP35, NXPH1, ONECUT1, OSBPL11, P2RY1, PALM2AKAP2, PAPLN, PAPOLG, PAQR5, PARD6B, PCDH8, PCNX1, PDS5B, PEAK1, PHB2, PHF21A, PHYHIPL, PLCL1, PLCXD3, PLXNA4, PLXNC1, PPP1R15B, PPP2CA, PPP2R5E, PPP3R1, PPP4R2, PRDM16, PRKACB, PRKAR1A, PRKCA, PRKCE, PROX1, PTCH1, PTCHD3, PTEN, PTP4A1, PTPRD, PTPRG, QKI, RALGPS2, RANBP9, RAP2C, RAPGEF2, RASA2, RASSF8, RBFOX3, RBM20, RBM47, RBMS1, RFX7, RNF11, RNF38, ROCK2, RORA, RPS6KA3, RUNX1, S100PBP, SAMD8, SCD5, SCHIP1, SDC2, SEC24A, SECISBP2L, SERINC1, SERPINC1, SETD9, SFXN1, SHROOM4, SIAH1, SIK2, SIRAL1, SIX1, SLC14A1, SLC23A2, SLC38A2, SLC4A4, SLC5A3, SLK, SMARCD1, SNAP25, SNX27, SOX5, SOX6, SP4, SPAG9, SPOPL, SRGAP1, SRSF10, STRN, SUGT1, SULF1, SYNCRIP, SYNJ2BP, TAF12, TAOK1, TAPT1, TBCEL, TCF4, TEAD1, TENT4B, TENT5C, TET1, TFAP2A, THRB, THSD7A, TIAL1, TLCD5, TLN2, TMEM170B, TMEM237, TNPO1, TNRC6B, TNRC6C, TP53INP1, TRAM2, TRAPPC8, TRHDE, TSC22D1, TSHZ3, TTLL7, TXLNG, UBA6, UBE2G1, ULK2, VEGFA, VPS13B, VTI1B, WAPL, WDFY3, WIPF1, WWC3, XIAP, YAP1, YWHAG, ZBTB16, ZBTB20, ZBTB38, ZCCHC14, ZCCHC24, ZEB1, ZEB2, ZFAND5, ZNF148, ZNF281, ZNF436, ZNF516, ZNF609, ZNF638, ZNF652, ZSWIM4
